Source: Rummagene, which extracts columns of genes from supplementary tables. Genes are given as human symbols even where the study used another organism, and not in the table's order.

Genes (6): S100A9, RPS20, BAX, IRF3, IRF1, IRF7
Column: fcimb-13-1146394.nxml--Interacting_host_protein
Caption: host proteins to antagonize the antiviral effects of the host through disparate mechanisms ( **Table 1**)  Npro interacts with host proteins to antagonize the antiviral effects of the host through disparate mechanismsIRF3IRF7S100A9uS10IRF1BAX

Paper: PMC10018205
